Gene lists read by software from the paper's tables and supplementary files (Rummagene). Names were converted to human gene symbols, whatever the organism studied; row order is not kept.

Genes (20): KMT5C ASH1L SETMAR SETD6 NSD2 SETD2 SUV39H1 KMT2C SETD1A SETD1B KMT2E NSD3 NSD1 EZH1 KMT5B SUV39H2 KMT2A SETD3 EZH2 SETD7
Column: elife-45403-supp1.xlsx-Supplementary_file_1o-Supplementary_file_1o_Summary_of_cancer-associated_mutations_in_the_SET-I_motif_of_PKMTs_from_cBioPortal_Cancer_Genomics_Database_by_5_1_2018
Caption: milliseconds of aggregate data in 10 million conformational snapshots for apo-SETD8 (Appendix 1—figure 1, **Supplementary file 1a**)  The table files associated with computational modeling and biochemical characterization of SETD8.(a) All models used in the simulation, their origin and numbers of trajectories generated (apo simulations). *RUN is a collection of CLONEs, all started from the same initial equilibrated homology model. Many RUNs can be generated from the same initial model to meet total trajectory number criteria, depending on the CLONEs/RUN settings of a particular project. CLONE is an individual trajectory, all CLONEs in a RUN are given different, randomized initial velocities. (b) All of the options assessed combinatorically for featurization and tICA optimal hyperparameter selection. *Definitions are described in Materials and methods. (c). All of the options assessed combinatorically for final featurization and microstate number selection. *Definitions are described in Materials and methods. (d) Summary of 100 microstates in the conformational landscape of apo-SETD8. *Structural features of microstates are assigned based on the conformations of SET-I and post-SET motifs of the 10 conformers that are closest to the cluster center (as ‘representative conformations’). The distinct conformational states of SET-I and post-SET motifs described in Figure 1d are used as references. Ix (x = 1,2,3) or Py (y = 1,2,3,4) indicate that the representative conformations are very similar to the Ix or Py conformational state observed in crystal structures, respectively. Iab (a,b = 1,2,3, a < b) or Pcd (c,d = 1,2,3,4, c < d) indicate that the representative conformations are positioned between Ia and Ib states or Pc and Pd states, respectively. (e) Summary of macrostates in the conformational landscape of apo-SETD8. #Structural features of macrostates are assigned based on the structural features of most populated microstate(s) (>70%). *A11 is composed of two microstates with distinct structural features and comparable populations. (f) Summary of 67 microstates in the conformational landscape of SAM-bound SETD8. *Structural features of microstates are assigned based on the conformations of SET-I and post-SET motifs of the 10 conformers that are closest to the cluster center (as ‘representative conformations’). The distinct conformational states of SET-I and post-SET motifs described in Figure 1d are used as references. Ix (x = 1,2,3) or Py (y = 1,2,3,4) indicate that the representative conformations are very similar to the Ix or Py conformational state observed in crystal structures, respectively. Iab (a,b = 1,2,3, a < b) or Pcd (c,d = 1,2,3,4, c < d) indicate that the representative conformations are positioned between Ia and Ib states or Pc and Pd states, respectively. (g) Summary of macrostates in the conformational landscape of SAM-bound SETD8. *Structural features of macrostates are assigned based on the structural features of most populated m [...]

Paper: PMC6579520
